Paper: PMC3228358
Gene lists read by software from the paper's tables and supplementary files (Rummagene). Names were converted to human gene symbols, whatever the organism studied; row order is not kept.

Column: v1.xml-Table_2-Unnamed_1
Genes (6): TFF3, LTF, IGFBP1, VWF, EGFR, FN1
